Source: Rummagene, which extracts columns of genes from supplementary tables. Genes are given as human symbols even where the study used another organism, and not in the table's order.

Genes (13): ATL3, ATL1, WNK1, NTRK1, SPTLC2, SCN11A, PRDM12, RETREG1, SPTLC1, SCN9A, KIF1A, DNMT1, DST
Column: 10072_2025_Article_8424.nxml-Table_1-Gene

Paper: PMC12678596
